Source: Rummagene, which extracts columns of genes from supplementary tables. Genes are given as human symbols even where the study used another organism, and not in the table's order.

Genes (6): APP, HTT, MAPT, SNCA, SOD1, TARDBP
Column: mmc1.xlsx-Total_Biogrid_PPI_count-Bait; mmc1.xlsx-PPI_Source_Experimental_Setup-Bait
Caption: Supplemental Table S1

Paper: PMC9234719
